Paper: PMC4437314
Source: Rummagene, which extracts columns of genes from supplementary tables. Genes are given as human symbols even where the study used another organism, and not in the table's order.

Column: srep10200.nxml--Gene_name
Caption: to search specifically for variants in all known autoinflammatory genes in our cohort (Supplementary **Table 3**)  Variants in NLR and inflammasome-related genes, and protein domains affected by themIPAF (NLRC4)NAIPNLRP1NLRP2NLRP3NLRP4NLRP5NLRP10NLRP11NLRP12NOD1 (CARD4)NOD3 (NLRC3)NOD4NOD5 (NLRX1)NWD1
Genes (11): NBPF15 MUC6 MUC17 OR4C45 MUC16 CFAP74 TTN MUC2 ZNF384 WNK1 PCMTD1

Column: srep10200.nxml--GENE
Genes (11): NLRP1 NLRP10 NLRC5 NAIP NLRP11 NLRP12 NWD1 NLRP4 NLRP5 NLRP3 NLRP2
